Paper: PMC10944212
Source: Rummagene, which extracts columns of genes from supplementary tables. Genes are given as human symbols even where the study used another organism, and not in the table's order.

Column: mmc2.xlsx-Table_6-Unnamed_8; mmc2.xlsx-Table_6-Unnamed_12
Genes (23): RGS9 FBXO42 MS4A18 RALGAPA2 STK3 DMPK ACSL1 ZAN RIPOR3 ANO3 HAP1 XBP1 SEMA3G GIPC1 XYLT1 DIP2B ABCD3 TMEM70 FAM221B STON1-GTF2A1L TOP6BL TMEM52 RHOQ

Column: mmc2.xlsx-Table_9-Unnamed_7
Genes (25): DENND2B DIP2B U2AF2 ACSL1 NDUFA2 RUFY1 TOP6BL NT5DC3 OPA1 UVRAG TMEM255B GLS AFF3 PIK3CD PCMTD2 ZFAT PTPN12 SNX16 CDON WASF3 KCNAB2 MS4A4E CDK17 HOXA3 ABCB1

Column: mmc2.xlsx-Table_9-Unnamed_11
Genes (23): CDK17 U2AF2 PIK3CD DENND2B IK RUFY1 TMEM255B TOP6BL NT5DC3 ABCB1 GLS AFF3 DIP2B WASF3 ACSL1 ZFAT UVRAG OPA1 PTPN12 PCMTD2 SNX16 HOXA3 KCNAB2

Column: mmc2.xlsx-Table_12-Unnamed_1
Genes (5): KCNJ5 DMPK CNBP TMEM70 NEBL

Column: mmc2.xlsx-Table_12-Unnamed_2
Genes (6): TMEM70 KCNJ5 CACNB2 DMPK NEBL CNBP
